Paper: PMC6079350
Source: Rummagene, which extracts columns of genes from supplementary tables. Genes are given as human symbols even where the study used another organism, and not in the table's order.

Column: SCI2018-3712083.nxml--Family
Caption: USP9x, USP15, UCH-l3, and MYSM1 and osteoclast function (CYLD, USP15, USP18, A20, and POH1) (**Table 2**)  Deubiquitinases and bone remodelingUSPUSP7USP15CYLDUSP18USP2UCHOTUJAMMMYSM1
Genes (6): CYLD MYSM1 USP15 USP18 USP2 USP7
